Source: Rummagene, which extracts columns of genes from supplementary tables. Genes are given as human symbols even where the study used another organism, and not in the table's order.

Genes (9): CD19 CD22 CD37 CD40 CD74 CD80 CR2 FCER2 NT5E
Column: KONI_A_2362454_SM7949.docx-0-Antigen

Genes (8): CD19 CD22 CD37 CD40 CD80 CR2 FCER2 NT5E
Column: KONI_A_2362454_SM7948.pdf-0-CD20; KONI_A_2362454_SM7948.pdf-0-CD20_2

Paper: PMC11155707
